Paper: PMC10709318
Gene lists read by software from the paper's tables and supplementary files (Rummagene). Names were converted to human gene symbols, whatever the organism studied; row order is not kept.

Column: 41698_2023_Article_482.nxml--id
Caption: for predicting the prognosis of breast cancer patients. To achieve this, a cohort of **1**  Coefficients of the 10 prognostic molecules in the Cox regression modelBRD4RPS24SERPINA3SKP1NTRK3CD79AJAK1NT5ENDRG1CD24
Genes (10): NT5E, JAK1, SERPINA3, CD79A, BRD4, CD24, SKP1, NDRG1, NTRK3, RPS24
